Source: Rummagene, which extracts columns of genes from supplementary tables. Genes are given as human symbols even where the study used another organism, and not in the table's order.

Genes (980): CSNK1A1 SYT14 C4orf50 VPS33A FAM227A STON2 SERPINB6 CLASP2 GSK3B GLI3 TECTB C13orf42 SNPH BBLN IL13RA1 CSTB DIP2C CYRIB HYOU1 TSNAXIP1 KIF1A PRAMEF6 ITCH SLC25A29 MITF ZNF334 AGK DSE ABR C10orf95 SACM1L SPG7 OR4N2 WDR74 SAA1 STRA8 HADHA ABCC8 CC2D2A GYPA AKR1B15 NLRP3 MARK4 SLC1A2 AP3B2 MLF1 POU6F1 RASGEF1B GPNMB ZMYM2 TPM4 LEPROT GFI1B INTS2 PLPBP MFSD8 SH2D6 CHRNB2 SAMSN1 NT5C2 DMBX1 ERCC6L2 OR9H1 ESRRB MAP4K5 USP45 FAM90A7 KDM5B CRYBG2 POTEA NIP7 PPIAL4A MARCOL TMSB15B KCNMA1 ATXN7 EPS8 KDM5C DYNLT2B HECW2 CFAP97D1 GIPR IGSF11 ZNF415 PRKCZ MDM2 POLR2M TKFC KCTD7 CEP63 ZNF705A XPO5 TRIM5 FAM187A CLN8 CLPB KCNIP4 GSN PLEKHA6 C2orf78 ITGB2 PRR30 TMUB2 ACE2 ZNF746 C1orf50 SLC38A11 OSGEPL1 GOSR2 SCN3A SEMA5B LGALS3 ZMAT1 DIABLO ZNF66 RAB33B UCK2 LILRB5 DOCK9 ADNP SPATA31A6 TBCE NOS2 SCN10A NEK5 LEUTX DDIT3 ARID5B ECE1 MACF1 DIP2A C10orf90 XYLB SPDYE9 ERCC3 TDRD12 ZSCAN5A NBPF15 ASXL2 HOOK2 ZNF738 DAB1 SERTM2 IL15RA OVCH1 MFSD2B IFITM10 PAX6 OR8G1 FBXW4 KLHL33 TPK1 TBX1 FBXW8 VRK2 HBB ANKRD40CL PARN OPN1LW SHANK2 NEXMIF OR4F17 KCNK9 GABRD ARHGAP6 ANO4 DCLK3 ARID1B KCNAB2 VEZT SLC35F4 TSHR SRSF6 TMEM238L NAV3 MCF2 SLC44A4 SMIM29 DARS2 FRRS1 GTF2IRD2 MTHFD2L SOCS7 CRYGN IGF2 PIGN LEPR OR51E2 TEX14 INPP4A IQSEC1 NOPCHAP1 CYP27C1 CSRP3 IFT88 RFX8 NOBOX PPFIBP2 KY MSMB CELF4 S100A2 CAPS2 LIG4 TPP1 PDE4DIP PCOLCE2 CFHR2 MTSS1 TINCR ACBD5 F8 OOSP1 NDUFAF8 MAPK10 RNF4 CT45A6 NMRAL1 HADH TRIM2 UCKL1 DLG1 PPP2R2A DOCK10 COL4A5 COX7B IFI27 OBSCN DNAH10 PCM1 PRKAG2 SUCLA2 GABRG2 GK3 SMARCA2 TMEM102 GNAO1 ANKRD20A1 PPP1R2B NRXN1 TMPRSS9 N4BP2L1 CRIPTO CCDC138 CAPN3 FBXL3 SPMIP11 GRIA2 TACC1 DZANK1 ARHGEF9 CYP3A4 COL13A1 RPGR KIFBP BMAL1 FBP1 SCN9A KIF13A ITPR1 RCBTB1 PRF1 CYP17A1 HINFP AKR1C8 CCDC196 MLLT1 ZBTB25 SCN1A KCTD11 PLPP5 IKZF4 DTHD1 EPB41L3 FOXO3B PPIAL4F TMEM8B CCDC91 MS4A4E SNX25 ARL9 MANBA IFNGR1 DTNB TIMM23B HIVEP3 MIGA1 RAPGEF2 RPS29 NBEAL2 FARP1 CASK IER3IP1 KCNN2 FAM217A DYNC2I1 DNAI2 CYP2C9 CDC42 UPF3A EIF2B5 TMEM150C PSPC1 PDZD7 WDR37 PDCD11 TNRC6A ZNF484 ABCD4 RGR INSL6 SBK1 PTRH1 DPY19L1 TCF4 CFAP70 NFIA ARHGEF1 CLEC20A HSPA14 HM13 PPT1 FCGR1A BLVRB PRUNE1 LILRA6 UNC13B ARHGEF17 ENO1 UBE3A CHD9 SSR1 IQCF6 TRIM66 GSTT1 TNP2 RMND1 NANOGNB OPA1 TBCB ARHGAP24 C9orf72 KAZN KAT6B ACSL6 WDR25 LARP1B ALDOB WDR26 HLCS MASTL GLA RGPD1 NTM TNRC6C KCNIP2 GIPC3 TLCD3B PLA2G6 PFKM ZNF257 CHML RABL2A ZNF23 CCDC163 CXorf58 TNFRSF19 TNNI3 SLC22A17 SRP9 IQSEC2 SMARCE1 FADS6 ETDB DDX3X DYRK3 KIF12 BCL6 GLIS3 ARHGEF7 COL11A1 SCN8A TERT ERGIC1 PLEKHA8 NDUFAF6 VSTM4 CLN3 DCP1A DCPS FAM90A9 ZNF385B GCK HSD17B3 TFPI2 SRCIN1 GTF2I TSEN15 HDAC8 MSTO1 RFX7 MGLL PLCXD2 ACACA GRAMD1B POLR2J3 NTAQ1 TSC1 ABHD18 SEC16B GPR143 GMCL2 C11orf86 FKBP2 TMEM191C IMPACT PTPN20 FAM90A10 CADM4 ZNF676 C17orf58 NDUFAF5 MBD3L2 CACNA1D CEP112 DGKA PIK3CA NOM1 TRIM8 NPIPB3 SLC12A1 MYLK4 EVI5 SLC25A38 CACNA1A CDON LRRC9 SAXO3 DLG2 WDR20 YEATS2 MYL10 EPS8L2 MACROD2 PPP2R5E FGFR1 ABCC2 NFKBID GAB4 GOLGA6L7 TCP11X1 PAQR6 TCAF2 XPC ZNF841 MUC1 RAB12 DENND1A ATP11C MED17 LRP8 NF1 PDE4C KAT6A CHRNE GLDC LRGUK ETS2 RIMBP2 GLUL TAF11 SSU72L5 EPC1 SPRN FRY PRPF40A ORAI1 EHMT1 SACK1H FGGY MEF2A SLC19A3 SPATA31H1 WT1 ZNF75D TTBK1 ARHGAP21 WIPI1 MON2 SEC22B LOC102724971 PRPS1 TRDMT1 SGSH RPSA2 FLT1 SPATA31C2 OSBPL2 ZCCHC8 TERF2IP DEK LILRB3 CARS2 NMNAT3 PRSS41 ABLIM1 HMGCR C2orf92 HSPG2 NBPF9 C9orf153 ACOT6 PDIA4 STXBP1 ATP7A MKKS PRMT7 NRG1 CCDC82 TZMP1 BCAS3 MMP24 POTEI ACP2 KIF6 HSD17B4 FAM90A22 PUM2 SNTG1 CLASP1 ZNF333 SMIM47 ANK2 SGSM3 ARHGAP26 ESPN BTBD8 CACHD1 MPRIP GTF2IRD2B SCN7A TTLL13 SLC11A2 CMC2 VKORC1L1 PTCHD3 UNC45A GAGE10 C20orf203 ERI1 TIAM1 CCDC197 SLC35A3 FRMD1 IMMP2L ALG9 RCBTB2 RAB11FIP5 RPS10 CD177 MIDEAS OTOGL PABIR3 NNT STXBP6 ZNF536 NBPF20 MDGA2 MED27 SSU72L1 JAGN1 RBIS ZNF71 TOR1A ACTMAP SETBP1 REEP1 DYNC2H1 LEMD1 MYT1L CD8B2 ZNF385C JAG2 OR5D3 SIGLEC16 RBM23 CACNB2 GSS ASAH1 TMEM202 SEMA3C ARPC1A FRMD5 SNU13 TMEM220 SLC5A11 KCNQ1 ADGRL2 CASP8AP2 CCDC200 DEFB109B NBPF12 SPIDR CYSTM1 INTS6L PPP4R3C APC PEAR1 ZC3H11B NNAT GRB10 MORN2 KSR1 RIMS2 BCL11A KMT2A SPECC1L C10orf143 SPRING1 BRAF MSH3 PCNT IVD CLSTN3 LMBRD1 IFNAR1 PDE4B MYC SSU72L3 PSME3IP1 TBC1D25 DAXX NUDT4B EDNRA GBGT1 MIEF1 C3orf49 CDKL5 MGAT4C GAS2 TMF1 BICDL2 SLC2A1 MTHFR UBE2L5 ASB18 FIMP1 SAXO2 PRKCD NXF2B ASXL1 FAM90A14 THBS2 ZNF665 PRIM2 MYO1G RAB3IL1 FANCC GDA KATNAL2 SLC39A14 SPEF2 MSH2 BEGAIN C14orf119 MCM4 ADAMTS2 ELP4 EFHC1 CDCP2 MYL2 LOC102724197 ALG11 NXF2 ZNF214 TPRA1 POU2AF2 PPARG OPN3 GNAS VHL LCORL MRTFA ATP10B ATXN2 TEX15 LARP4 OXNAD1 TTC23L STRC HNRNPU DAB2IP MRM2 CLIC5 EDNRB AIG1 DLG4 ANKRD36 ARSB INPP5F WDR24 COL4A2 TIA1 CCDC66 CERT1 MUC2 NFIB PHGDH MBD5 ANKRD18B OR1R1 SYT6 THRAP3 GSAP SIPA1L1 TJP2 USP19 MINDY4B ZNF266 DLGAP2 RHOT2 SMIM30 EPB41 TMUB1 CD59 L1CAM ZNF534 WDPCP RB1 MUC19 SCARB2 MSL3 NACA CNTN2 RPS24 PTPRZ1 PRDM1 WARS1 CFAP20DC APBA2 MICU1 ANKRD18A TNNT2 NECAP1 FBRSL1 CTNNB1 SPIN3 KCTD13 SH2D4B DEPDC5 PALM3 CD9 TRIM51G FTCD CSRNP2 ADSL CYP3A5 GUCY1B1 CXorf65 CREG1 RASSF5 SMIM45 HSDL2 QTMAN MAML1 CFAP161 CNTROB CARD8 STAMBP CCDC191 FAM90A8 TUNAR FLCN HNRNPA1L3 EPHB1 FAM193A CHD4 MMD PVALEF YPEL4 EOLA2 ABCF2 ARHGEF4 OR5BS1 POU2AF3 TASOR2 INTS10 SLC6A1 SYNJ2 CCDC88A C10orf67 RERE RNASEH2B NADK NETO1 SSU72L2 EXOC3L2 NCBP1 HDAC3 SNX13 CHLSN PRSS51 CCDC30 NEDD4L PGM1 CACNA1H SGK2 CYTH2 MAPK8 FKTN RPL29 JAKMIP1 FCGBP SP3 NBPF14 FRMPD4 SEL1L2 TMEM216 TMC1 CNKSR2 PRKG1 SMIM43 CEP78 VPS45 POMT1 BIVM TBC1D3G DENND10 MAGI2 TSC2 ELAVL4 SSU72L4 PEG3 ANKRD36B RAB15 CCSER2 ST18 TECTA CASTOR2 OR8S1 FAM90A23 IL16 RIC8B NBPF10 QRICH2 IRAG2 PLEKHM1 CFAP157 TLDC2 FGL2 STK11 IQANK1 C5orf58 SGCE STOX1 RASGRF2 ALDOA SSU72L6 SPDYE8 TECR NCAM2 FBXL22 RPS6KA2 TTC34 CACNB4 SLC3A1 RALBP1 SLC35E3 DHCR24 CDC42EP2 SLC33A1 CSNK2A1 XAF1 EDN3 RHAG SMIM35 SLC4A10 ZNF827 ZEB2 HSH2D PLK5 LASP1NB EFR3A PLEKHG7 MICAL2 ZNF487 NEIL1 KANTR REXO1 SEMA3E ST3GAL3 MOB2 FAM47E ANKS1A BRD3OS FANK1 OR10AG1 STK33 SH3D19 PCDH15 ZCCHC14 RPA3 REEP5 WIZ RPL9 ARSJ ABCA4 OR51C1 ABCB7 TRNT1 KDM4C MPP3 PATJ RTTN COL25A1 CNOT3 OR2T7 SHANK3 FNTB LMF1 OR2I1 SERTAD4 EYA1 KCNJ10 QSER1 SREBF1 PRKAA1 CTPS1 GTF2H5 ANTXRL CNPY1 NUCB2 SLC25A48 PTK2 GSTT4 KCNC3 ICA1 CORO6 STX2 L3MBTL1 MIF4GD FXN FTO USP15 ZNF140 TBCA ALDH7A1 CDKN1C CDRT4 ME2 WDR27 ANKRD11 XPA SNAP23 AFAP1L2 BICD1 TMEM217 KIAA1549L TNXB MKRN3 NDRG2 PJVK ERI3 PXN CLN5 B9D1 SLC39A1 RUNDC1 GPSM1 SERAC1 ANKRD44 TM6SF1 ABCF3 POLG GSDME PDE10A CPT2 PRPSAP2 KCNA2 PPP1R2C
Column: 12864_2022_8825_MOESM1_ESM.xlsx-available_in_v8_not_in_v7-gene
Caption: (0.96 Mb) and v8 kits (0.4 Mb) which is provided in the Supplementary Table **1**  Additional file 1: Table of unique v8 and v7 regions

Genes (910): KCNQ1 MSH3 TOR1A KCNMA1 ASAH1 TIAM1 SLC25A29 ATP10B EPS8 CREG1 VEZT USP45 MORN2 RAB3IL1 SH2D6 RTTN CD59 BICD1 IFITM10 RASSF5 PSPC1 WIZ GSS GPR143 ACBD5 TPK1 OBSCN NBPF9 EFHC1 ATXN7 STRC CNTROB CYP2C9 F8 GSTT1 SLC1A2 CSNK1A1 DEFB109B ARSB C1orf50 BCAS3 WDR74 ANO4 GRB10 CNOT3 SRCIN1 ORAI1 FNTB SOCS7 CADM4 NECAP1 WDR25 RPL29 SGCE TMSB15B MS4A4E RPS29 DENND1A MMD FAM90A10 NPIPB3 RGR OOSP1 SLC5A11 FBP1 CDC42 GMCL2 CSRP3 DPY19L1 GAGE10 PXN WT1 FBXL22 GABRG2 KSR1 CHRNE TBC1D25 RPGR PAX6 PPIAL4A FTCD NCBP1 OR51C1 TMEM150C PCNT GPSM1 SNX25 MAGI2 RASGEF1B PDE4C NADK HINFP MYT1L CDKL5 CYP27C1 ABHD18 PABIR3 WDR24 NANOGNB CSNK2A1 PPP1R2C SLC35F4 SLC4A10 C9orf153 USP19 APBA2 KCNIP2 SSU72L1 LRGUK HM13 GYPA IQSEC1 FKTN AP3B2 DAB2IP XPA NCAM2 RNF4 STK33 RNASEH2B SERTAD4 DCLK3 SPATA31C2 ZEB2 MUC1 DLG1 SSU72L4 EHMT1 IER3IP1 ABCD4 KAT6A DEK HLCS OVCH1 PRMT7 CCDC82 HSPA14 PJVK QRICH2 TTC23L BLVRB LRRC9 VKORC1L1 ABCF2 SERAC1 ZNF841 POLG SPATA31H1 WDR20 TECTA ASXL1 FAM90A14 WDR26 GTF2IRD2 NT5C2 SSU72L6 PDZD7 FAM90A8 RB1 IGF2 COX7B BCL6 CC2D2A CNTN2 STAMBP SLC25A48 IQCF6 RABL2A GTF2I ANKS1A RFX7 LIG4 TMEM102 C11orf86 SREBF1 REEP1 C2orf78 MAML1 ANKRD44 NEIL1 KMT2A TPP1 LGALS3 C17orf58 FAM217A FAM90A22 MSMB PARN UCKL1 SNAP23 RCBTB1 MED27 TNFRSF19 GSN DAB1 ZNF484 MTHFR ZNF738 RPS10 OTOGL EPS8L2 DZANK1 MCM4 THBS2 ESRRB GK3 MACROD2 DYRK3 STRA8 TEX14 FOXO3B TMF1 SMIM45 EDNRB NBEAL2 ACSL6 PEG3 ARHGAP26 ERI1 HOOK2 CYRIB DYNC2I1 GSAP TERT LRP8 EDN3 AFAP1L2 CCDC91 ELAVL4 ZNF827 ZNF705A ENO1 FAM187A FCGR1A PRF1 DOCK10 PPT1 PTK2 SERPINB6 HIVEP3 ARID5B RIMS2 TAF11 PUM2 XYLB FANCC MON2 ZCCHC8 SCN7A GLDC MIEF1 ANTXRL CLN5 LEUTX NDUFAF5 KCNJ10 CDON ACTMAP KAT6B SCN8A MAP4K5 DNAI2 PRKAG2 SLC11A2 IL13RA1 RPA3 TSEN15 FARP1 CFAP97D1 MACF1 TIA1 ACOT6 TRDMT1 SACM1L CDC42EP2 WDR27 TMEM220 DDX3X C10orf90 SLC2A1 SLC39A14 MPP3 LMF1 CSRNP2 PRIM2 SBK1 ZNF385B IRAG2 NFIB MSH2 DLG4 TNNT2 PDE10A YEATS2 ARHGEF4 COL4A5 LOC102724971 EPB41 ARPC1A GABRD NF1 CLASP1 ECE1 CDRT4 ACACA PLA2G6 EVI5 CAPN3 GSK3B ABLIM1 FBRSL1 ANKRD36B NFIA MANBA MGAT4C RAB15 FADS6 TTC34 GTF2H5 TNNI3 RERE FAM90A23 THRAP3 TMEM202 OR5D3 INTS6L KCNK9 JAGN1 CACNA1H TECTB TLCD3B ETS2 SLC3A1 DNAH10 SMARCE1 ZNF23 MSTO1 RCBTB2 ARHGEF1 SPRN NRXN1 IKZF4 CRIPTO CT45A6 ZNF415 MASTL SYT6 PFKM RAB11FIP5 FIMP1 FRY ZNF75D KIF6 SLC25A38 OPN3 IL16 ZNF266 PRDM1 IL15RA DYNLT2B XPC CCDC88A MUC19 SPATA31A6 PLEKHA6 SCN9A IFT88 SLC38A11 TRNT1 GFI1B SCN1A KDM5B SEC22B IFNAR1 PPP2R2A CACNB4 TMPRSS9 ERI3 SLC19A3 ADNP STK11 PTCHD3 TDRD12 POU6F1 PPP4R3C LILRB5 CACNA1D GNAO1 SUCLA2 PRKG1 BBLN GLUL PDIA4 EYA1 ME2 ERCC3 N4BP2L1 TJP2 GDA ARHGEF9 DGKA CLPB B9D1 DIP2A RHAG FCGBP ALDOB PDE4B CEP112 SYT14 GCK APC TLDC2 PIGN CSTB OR51E2 CHRNB2 CASP8AP2 TTBK1 TECR CACNA1A CNKSR2 GIPC3 QSER1 C10orf67 ACE2 DIP2C SMIM29 KCNAB2 FBXW8 AKR1B15 PIK3CA MIF4GD ARL9 SLC12A1 SGK2 ANKRD11 FAM90A7 SLC33A1 GAS2 PHGDH CPT2 RIMBP2 BICDL2 TMC1 ST3GAL3 MTSS1 ZSCAN5A XPO5 EDNRA LCORL MEF2A ADAMTS2 CYSTM1 C10orf95 TBX1 SEC16B PLEKHG7 RAB33B CXorf58 FGFR1 MGLL OR4N2 RFX8 CYP3A4 CTNNB1 DYNC2H1 NFKBID PRKAA1 FGGY GOSR2 SPIN3 SH3D19 CLIC5 LARP1B RGPD1 KIF12 CHD4 CLN3 SPECC1L TRIM8 ABR TBCB SAXO2 PLK5 KDM5C MYL2 GPNMB TRIM51G SSU72L5 OSBPL2 PRPS1 VRK2 STXBP1 PCOLCE2 EPB41L3 MYL10 INSL6 CRYGN ALDH7A1 ATXN2 DCP1A XAF1 HSDL2 SMARCA2 KDM4C NTAQ1 INTS10 CXorf65 KY DARS2 TMEM217 VPS45 FTO ZC3H11B SMIM43 SP3 NETO1 TMEM216 SIGLEC16 DMBX1 MCF2 DTHD1 CMC2 PRSS41 KLHL33 INTS2 ZMYM2 TSC2 MDGA2 ZNF487 SGSM3 HYOU1 HDAC8 DSE INPP4A CYP17A1 UBE3A SLC44A4 TNP2 NIP7 YPEL4 EFR3A ATP11C FLT1 ARHGAP24 HBB CYP3A5 TMUB1 FRMD1 OXNAD1 NBPF14 MLF1 DLG2 RPL9 RAB12 KCNA2 SGSH ST18 PPP1R2B CCDC30 OPA1 ABCB7 TRIM5 ARSJ PDE4DIP HNRNPU C3orf49 NNAT CELF4 ALG11 ESPN SLC35E3 BTBD8 CDKN1C ERCC6L2 TFPI2 PSME3IP1 ANKRD20A1 CACNB2 RHOT2 PTPRZ1 GRIA2 GIPR DHCR24 IMMP2L DDIT3 RBIS SIPA1L1 CEP63 LILRA6 SPEF2 TIMM23B RPS6KA2 SYNJ2 TINCR C4orf50 SNTG1 DEPDC5 MSL3 CACHD1 CYTH2 TNXB CHLSN C9orf72 TSHR ITGB2 RALBP1 ALDOA WDPCP CD9 POU2AF2 MFSD8 WARS1 EIF2B5 AGK TBC1D3G IVD PRR30 SLC35A3 HSPG2 DCPS MARK4 MED17 HSH2D S100A2 PCM1 GLIS3 MFSD2B MLLT1 TSNAXIP1 MYO1G ABCA4 SAMSN1 ASXL2 MAPK8 NBPF20 CARD8 STXBP6 ZBTB25 HSD17B4 ARID1B COL25A1 KCNC3 MKRN3 ABCC8 SLC22A17 POLR2M ZNF334 GRAMD1B PGM1 OR4F17 LILRB3 TRIM66 KATNAL2 VPS33A KCTD13 ZCCHC14 ZNF257 SSU72L3 ALG9 COL4A2 SHANK2 TMEM191C PRPSAP2 NNT CLASP2 TMUB2 GLI3 SNU13 NAV3 WIPI1 FGL2 JAKMIP1 USP15 L3MBTL1 NACA KIF13A RBM23 LARP4 SEMA5B PRKCZ UCK2 ADSL PRAMEF6 PPFIBP2 NOPCHAP1 DAXX FRMD5 MICU1 PPP2R5E COL11A1 PRPF40A SAA1 TM6SF1 ZNF665 MKKS PRKCD PAQR6 NEK5 HECW2 LMBRD1 MITF ZNF534 LASP1NB FKBP2 OR10AG1 MMP24 ASB18 DOCK9 CFAP20DC TPRA1 OSGEPL1 CCDC191 ABCC2 KCTD11 DTNB OR2I1 CD177 CLN8 PATJ GLA FAM47E NLRP3 NOS2 BMAL1 ZNF140 MYLK4 KCNIP4 POTEA ERGIC1 GBGT1 MTHFD2L POTEI HSD17B3 SPDYE9 SH2D4B RIC8B TEX15 SSU72L2 MICAL2 ITCH MAPK10 PCDH15 NMRAL1 TRIM2 SETBP1 FAM193A ANKRD36 GTF2IRD2B AIG1 POLR2J3 FBXW4 BRAF SEMA3C ACP2 C14orf119 CNPY1 BIVM ZNF676 MOB2 NUCB2 ELP4 MDM2 C20orf203 LEMD1 SNPH SRSF6 PEAR1 CORO6 REEP5 CCDC138 CARS2 OPN1LW CLSTN3 ZNF66 MINDY4B ZNF333 ZNF746 FAM90A9 UPF3A CHD9 WDR37 NDRG2 STOX1 RAPGEF2 PLCXD2 FANK1 SEL1L2 KAZN RPS24 IFI27 NMNAT3 TCP11X1 L1CAM CASK BEGAIN MUC2 SCN10A TTLL13 ARHGEF7 NOM1 PRSS51 POMT1 POU2AF3 SCN3A CFHR2 CAPS2 EOLA2 UNC45A REXO1 NDUFAF6 KCNN2 ARHGAP21 KCTD7 CRYBG2 NBPF12 ZNF214 FAM227A C5orf58 GUCY1B1 IMPACT HMGCR OR8G1 CCSER2 DIABLO PPIAL4F QTMAN ZMAT1 CEP78 HDAC3 SSR1 GNAS IGSF11 MBD5 TBCA CCDC66 EPC1 UNC13B GAB4 TBCE PALM3 PDCD11 SPG7 FRMPD4 RUNDC1 TACC1 SLC39A1 NEDD4L HNRNPA1L3 TMEM8B NTM ZNF385C OR8S1 FRRS1 FBXL3 ARHGAP6 TNRC6C VSTM4 RASGRF2 SCARB2 ARHGEF17 INPP5F FXN FLCN SLC6A1 ANK2 NOBOX PTRH1 STON2 TPM4 TCF4 KIAA1549L LOC102724197 COL13A1 IFNGR1 EXOC3L2 IQSEC2 PPARG SNX13 OR5BS1 ZNF536 OR2T7 CHML ATP7A MYC SACK1H VHL KIF1A PLEKHA8 RMND1 EPHB1 ANKRD18A ABCF3 CDCP2 SEMA3E ITPR1 NRG1 SRP9 SHANK3 PLEKHM1 JAG2 CTPS1 NBPF10 TSC1 BCL11A SPIDR STX2 ANKRD18B MPRIP
Column: 12864_2022_8825_MOESM1_ESM.xlsx-available_in_v8_not_in_v7-Mapped_IDs
Caption: (0.96 Mb) and v8 kits (0.4 Mb) which is provided in the Supplementary Table **1**  Additional file 1: Table of unique v8 and v7 regions

Paper: PMC9375261
